Gene lists read by software from the paper's tables and supplementary files (Rummagene). Names were converted to human gene symbols, whatever the organism studied; row order is not kept.

Genes (21): SERPINF1, MESD, CREB3L1, CRTAP, SERPINH1, MBTPS2, BMP1, FKBP10, COL1A2, SEC24D, TMEM38B, SPARC, P3H1, WNT1, KDELR2, TENT5A, P4HB, COL1A1, IFITM5, SP7, PPIB
Column: mmc1.docx-0-Table_S1_Nosology_of_osteogenesis_imperfecta_3

Paper: PMC11052912
